Paper: PMC9293542
Source: Rummagene, which extracts columns of genes from supplementary tables. Genes are given as human symbols even where the study used another organism, and not in the table's order.

Column: CMMI2022-8348780.nxml--Gene
Caption: greater than 1 for IMMT and RAB2A, risk phenotypes are with low patient survival (**Table 2**)  10 multivariate Cox regression-associated lipid metabolism genes in breast cancerAPOL4NR1H3SLC25A5APOL3OSBPL1ADYNLT1IMMTMAP2K6ZDHHC8RAB2A
Genes (21): APOL3, APOL4, DENND5A, DYNLT1, ENPP6, GBP2, HSPA4, HSPA9, IMMT, KDELR1, KDELR2, MAP2K6, NR1H3, OSBPL1A, RAB2A, SLC25A5, SLC35A2, WLS, YWHAB, ZDHHC8, ZDHHC9

Column: CMMI2022-8348780.nxml--Id
Genes (10): APOL3, APOL4, DYNLT1, IMMT, MAP2K6, NR1H3, OSBPL1A, RAB2A, SLC25A5, ZDHHC8
